Paper: PMC10837140
Gene lists read by software from the paper's tables and supplementary files (Rummagene). Names were converted to human gene symbols, whatever the organism studied; row order is not kept.

Column: 41467_2024_45315_MOESM4_ESM.xlsx-Fig_S4-Gene_names
Genes (27): AGBL1, ASL, ATP6V1E2, BRDT, CNTN2, DSP, FAM50B, GLI1, GOLGA8R, HEBP1, HS6ST1, HUWE1, KIAA0825, LCA5L, MAOB, MUC3A, MYH9, RGS7BP, SLC34A2, SPAG9, SQOR, STAT4, SYNE1, VCP, ZMYM6, ZNF577, ZNF773
